Paper: PMC5581331
Gene lists read by software from the paper's tables and supplementary files (Rummagene). Names were converted to human gene symbols, whatever the organism studied; row order is not kept.

Column: fonc-07-00188.nxml--SASP_component
Caption: factors that could modify the function or production of platelets is listed in Table **1**  Senescence-associated secretory phenotype (SASP) factors with potential effect on platelets aggregation and the fibrinolytic systemInterleukin-6IL-11PAI-1MMP-2GM-CSFFibronectinTHPOGranulocyte colony-stimulating factor (G-CSF)MMP1
Genes (5): SERPINE1 IL11 MMP1 THPO MMP2
